Paper: PMC10062417
Gene lists read by software from the paper's tables and supplementary files (Rummagene). Names were converted to human gene symbols, whatever the organism studied; row order is not kept.

Column: Table_1.xlsx-PTMadjust-Unnamed_2
Caption: of the gene signature, 188 genes were found to be connected to BCR::ABL-IS ( **Supplemental Table S1**)  Click here for additional data file
Genes (186): ABCC4, ACADSB, ADGRG1, ADHFE1, AGBL2, AHI1, AKAP5, AMY2B, ANKRD16, ANKRD36B, AP4S1, ARL16, ATAD2, AUTS2, BBOF1, BBS10, BCR, BDH2, BPGM, C12orf75, CA13, CCDC138, CD244, CDCA7L, CDKL5, CENATAC, CENPH, CEP290, CEP41, CFAP418, CHIC1, CHST11, CISH, CMC4, CYB5D2, DEDD2, DENR, DHRS12, DLEC1, DPY19L3, DUS2, DZIP3, EFCAB13, EIF1AY, EPHA4, FAM169A, FBXO45, FGFBP2, GAR1, GEMIN8, GLMN, GOLPH3, GPANK1, GTF2IRD2B, HERC6, HLCS, HYKK, IFNG, IFT88, IKZF2, IL21R, IL2RB, INPP5D, INPP5F, INTS5, IRAK1BP1, IRAK2, ISOC1, ITFG2, KIAA0753, KIAA1328, KIF5B, KIT, KLRC1, KRR1, LDAH, LRBA, LRP6, LRRCC1, MAD2L2, MBTD1, MCOLN2, MID2, MIS18A, MLLT10, MRPL22, MTMR8, MYO6, NAF1, NCBP3, NDUFAF5, NEK11, NF2, NOPCHAP1, NSUN6, NUBPL, OCLN, PABIR1, PDCD5, PEX7, PGM2L1, PIP5K1B, PLA2G12A, POFUT3, POLI, PPP1R3E, PPP2R2B, PTPRM, PUM3, PUS7L, R3HCC1L, RADX, RANBP6, RBM43, RETREG1, RGPD2, RTTN, S1PR5, SAAL1, SENP2, SERP1, SH2D1B, SLC25A53, SLC27A2, SLCO4C1, SLFN13, SMC2, SORBS3, SPRY1, ST8SIA1, STK26, STPG1, STRADB, STX18, SUMO4, TAF4B, TBC1D31, TCEAL4, TCEANC, TCL1A, TENT4A, TFDP2, THAP2, THRAP3, TMEM126B, TMEM42, TMEM64, TOX, TP53I13, TRIM32, TRMT11, TSPAN17, TSTD1, TUBGCP3, TXLNG, UBXN2A, UTY, VPS13A, WDSUB1, WEE1, YAF2, YPEL1, YPEL2, ZBTB26, ZFP3, ZFY, ZGRF1, ZNF10, ZNF155, ZNF197, ZNF257, ZNF273, ZNF286A, ZNF30, ZNF433, ZNF486, ZNF529, ZNF534, ZNF540, ZNF566, ZNF594, ZNF773, ZNF780A, ZNF829, ZNF875, ZXDA
